Paper: PMC11296886
Gene lists read by software from the paper's tables and supplementary files (Rummagene). Names were converted to human gene symbols, whatever the organism studied; row order is not kept.

Column: CTM2-14-e1738-s001.docx-2-Gene_Target
Genes (5): CD22 CXCL14 FLT3 GAPDH TFRC
